Paper: PMC6267965
Source: Rummagene, which extracts columns of genes from supplementary tables. Genes are given as human symbols even where the study used another organism, and not in the table's order.

Column: pone.0208324.s004.xlsx-Sheet1-Gene
Caption: of seven novel variants in seven genes known to cause ID (Table 1 and **S4 Table**)  Chromosomal position of the identified variants (hg19).(XLSX)  Click here for additional data file
Genes (10): ASPM, CC2D1A, CFAP144, MCPH1, PQBP1, RARS1, SLC9A6, TUSC3, WDR62, ZNF335

Column: pone.0208324.s001.xlsx-Sheet1-GENE
Caption: including “intellectual disability” or “mental retardation” or “microcephaly” or “cognitive impairment” in Clinical Synopsis (**S1 Table**)  List of the genes used for the analysis in our cohort.The gene list is created by using the command ((((mental retardation[Clinical Synopsis]) OR microcephaly[Clinical Synopsis]) OR intellectual disability[Clinical Synopsis]) OR cognitive impairment[Clinical Synopsis]) AND “prefix pound”[Properties] within the web site https://www.ncbi.nlm.nih.gov/omim (accessed 10/02/2018). After curation of the gene list, we analyzed single nucleotide variants, INDELs and copy number variants in the gene list. Due to limitation of the next generation sequencing method that we used, we did not analyze the repeat expansions.(XLSX)  Click here for additional data file
Genes (235): AAAS, AARS1, AASS, ABCC8, ABCC9, ABHD5, ACADSB, ACAT1, ACD, ACER3, ACO2, ACOX1, ACOX2, ACP5, ACSL4, ACTG1, ACVR1, ADAMTS10, ADAR, ADAT3, ADD3, ADGRG1, ADNP, ADRA2B, ADSL, AFF2, AFF4, AFG3L2, AGA, AHDC1, AHI1, AHSG, AIFM1, AIMP1, AKT1, AKT3, ALDH18A1, ALDH3A2, ALDH4A1, ALDH5A1, ALDH6A1, ALDH7A1, ALDOA, ALDOB, ALG1, ALG13, ALG2, ALG3, ALG9, ALX3, ALX4, AMER1, AMPD2, AMT, ANK3, ANKLE2, ANKRD11, ANO10, ANTXR1, AP1S1, AP3B1, AP3B2, AP3D1, AP4B1, AP4E1, AP4M1, AP4S1, AP5Z1, APC2, AQP2, ARCN1, ARFGEF2, ARG1, ARHGAP31, ARHGDIA, ARHGEF2, ARHGEF6, ARHGEF9, ARID1A, ARID1B, ARID2, ARL13B, ARL6, ARMC9, ARNT2, ARSL, ARV1, ARX, ASAH1, ASH1L, ASL, ASNS, ASPM, ASS1, ASXL1, ASXL2, ATAD3A, ATG5, ATIC, ATL1, ATP1A2, ATP1A3, ATP2A2, ATP5F1A, ATP6AP1, ATP6AP2, ATP6V0A2, ATP6V1B2, ATP7A, ATP8A2, ATPAF2, ATR, ATRX, ATXN1, ATXN10, AUH, AUTS2, AVPR2, B3GALNT2, B3GLCT, B9D1, BBIP1, BBS1, BBS10, BBS12, BBS2, BBS4, BBS5, BBS7, BBS9, BCAP31, BCKDHA, BCKDHB, BCL11A, BCL11B, BCOR, BCS1L, BIN1, BLM, BPTF, BRAF, BRAT1, BRCA1, BRCA2, BRF1, BRPF1, BRWD3, BSCL2, BSND, BUB1B, C12orf57, C2CD3, CA2, CA8, CACNA1A, CACNA1C, CAMK2A, CAMK2B, CAMTA1, CANT1, CARS2, CASK, CBS, CC2D1A, CC2D2A, CCBE1, CCDC28B, CCDC78, CCDC88A, CCDC88C, CD96, CDC42, CDC45, CDC6, CDK10, CDK13, CDK5RAP2, CDK6, CDKL5, CDT1, CENPE, CEP120, CEP135, CEP152, CEP19, CEP290, CEP41, CEP57, CEP63, CEP83, CERS1, CERT1, CHAMP1, CHD1, CHD2, CHD4, CHD7, CHD8, CHKB, CHMP1A, CHRNA4, CHST14, CIC, CIT, CKAP2L, CLCN4, CLCNKA, CLCNKB, CLIC2, CLN3, CLN5, CLN8, CLP1, CLPB, CLPP, CNBP, CNNM2, CNPY3, CNTNAP2, COA5, COA7, COA8, COG2, COG4, COG6, COL4A1, COLEC11, COPB2, COQ2, COQ8A, COQ9, COX10, COX14, COX15, CPAP

Column: pone.0208324.s001.xlsx-Sheet1-GENE_1
Genes (236): COX20, COX6B1, COX7B, COX8A, CPLANE1, CPLX1, CPS1, CPT2, CRADD, CRBN, CREBBP, CRIPT, CRLF1, CSNK2A1, CSPP1, CTBP1, CTCF, CTDP1, CTH, CTNNB1, CTSA, CTSD, CUL4B, CWC27, CWF19L1, CYB5R3, CYP27A1, CYP2U1, CYP7B1, D2HGDH, DAG1, DARS1, DBT, DCAF17, DCC, DCHS1, DCPS, DCX, DDHD2, DDX11, DDX3X, DDX59, DEAF1, DENND5A, DEPDC5, DGCR2, DGCR6, DGCR8, DGUOK, DHCR24, DHCR7, DHDDS, DHFR, DHTKD1, DIAPH1, DIP2B, DKC1, DLAT, DLD, DLG3, DMD, DMPK, DMXL2, DNA2, DNAJC12, DNAJC19, DNAJC21, DNM1, DNM1L, DNMT3A, DNMT3B, DOCK6, DOCK8, DOLK, DONSON, DPAGT1, DPH1, DPM1, DPM2, DPYD, DPYS, DSTYK, DUOXA2, DVL1, DVL3, DYM, DYNC1H1, DYRK1A, EBF3, EBP, EDC3, EED, EEF1A2, EFEMP2, EFTUD2, EHMT1, EIF2AK3, ELAC2, ELN, ELP2, EMC1, EMG1, EML1, ENTPD1, EP300, EPG5, ERCC1, ERCC2, ERCC3, ERCC4, ERCC5, ERCC6, ERCC6L2, ERCC8, ERLIN2, ESS2, ETHE1, EVC, EVC2, EXOSC2, EXOSC3, EXTL3, EYA1, EZH2, FAM20C, FANCA, FANCC, FANCD2, FANCE, FANCI, FAR1, FARS2, FASTKD2, FAT4, FBLN5, FBN1, FBXL4, FBXO31, FGD1, FGF12, FGF14, FGFR1, FGFR2, FGFR3, FGFRL1, FH, FIBP, FIG4, FKRP, FKTN, FLCN, FLNA, FLNB, FLVCR1, FMR1, FOLR1, FOXG1, FOXP1, FOXRED1, FRAS1, FREM1, FREM2, FRG1, FRMD4A, FRMPD4, FRRS1L, FTO, FTSJ1, FUCA1, G6PC3, GABBR2, GABRA1, GABRB2, GABRB3, GAD1, GALE, GALT, GAMT, GAN, GATA1, GATA6, GATAD2B, GATM, GBA1, GBA2, GBE1, GCH1, GCK, GCSH, GDI1, GEMIN4, GFM1, GINS1, GJA1, GJA5, GJA8, GJC2, GK, GLB1, GLDC, GLI2, GLI3, GLUD1, GLYCTK, GMNN, GMPPA, GMPPB, GNAO1, GNAQ, GNAS, GNB1, GNB5, GNPAT, GNPTAB, GNPTG, GNS, GORAB, GOSR2, GPI, GPR88, GPSM2, GPT2, GRIA3, GRIA4, GRIK2, GRIN1, GRIN2A, GRIN2B, GRIN2D, GRIP1, GRM1, GSS, GTF2E2, GUCY2D, GUF1, HYCC1

Column: pone.0208324.s001.xlsx-Sheet1-GENE_2
Genes (234): ASPNAT, BLTP1, CRPPA, GUSB, H1-4, HAAO, HACE1, HADH, HAL, HCCS, HCFC1, HCN1, HDAC6, HECW2, HELLS, HEPACAM, HERC1, HERC2, HGSNAT, HIVEP2, HMGB3, HMGCL, HNMT, HNRNPH2, HNRNPK, HNRNPU, HPD, HPRT1, HRAS, HSD17B10, HSPD1, HSPG2, HTRA1, HTRA2, HTT, IARS1, IBA57, IDS, IDUA, IER3IP1, IFIH1, IFNG, IFT140, IFT172, IFT27, IFT74, IGBP1, IGF1, IGF1R, IKBKG, IL1RAPL1, IMPA1, INPP5E, INPP5K, ISCA1, ITGA3, ITGA7, ITPA, ITPR1, IYD, JAG1, JAM3, KANSL1, KAT6A, KAT6B, KATNB1, KCNA2, KCNC3, KCND3, KCNH1, KCNJ1, KCNJ10, KCNJ2, KCNJ6, KCNQ2, KCNQ5, KCNT1, KCTD7, KDM5C, KDM6A, KIDINS220, KIF11, KIF14, KIF1A, KIF2A, KIF4A, KIF5A, KIF5C, KIF7, KIFBP, KLHL15, KMT2A, KMT2B, KMT2C, KMT2D, KMT5B, KNL1, KPTN, KRAS, KRT85, KYNU, L1CAM, L2HGDH, LAGE3, LAMA2, LAMP2, LARGE1, LARP7, LARS1, LAS1L, LETM1, LHX3, LIAS, LIG4, LINS1, LIPT2, LMAN2L, LMNA, LMNB1, LRP5, LYRM7, LZTFL1, MAB21L2, MAD2L2, MAF, MAG, MAGEL2, MAN1B1, MAN2B1, MANBA, MAOA, MAP2K1, MAP3K7, MAPRE2, MARS2, MASP1, MAT1A, MBD5, MBOAT7, MBTPS2, MCCC1, MCCC2, MCM4, MCOLN1, MCPH1, MECP2, MED12, MED17, MED23, MED25, MEF2C, MEIS2, METTL23, MFF, MFSD2A, MGAT2, MGME1, MGP, MICU1, MID2, MIPEP, MKKS, MKRN3, MKS1, MLC1, MLXIPL, MMACHC, MMADHC, MOCS1, MOCS2, MPC1, MPDU1, MPLKIP, MRPS22, MRPS34, MSMO1, MSTO1, MTFMT, MTHFD1, MTHFR, MTO1, MTOR, MVK, MYCN, MYH3, MYMK, MYO18B, MYO5A, MYT1L, NAA10, NAA15, NACC1, NADK2, NAGA, NAGLU, NALCN, NANS, NARS2, NBN, NDE1, NDN, NDP, NDST1, NDUFA10, NDUFA12, NDUFA2, NDUFA9, NDUFAF2, NDUFAF6, NDUFB11, NDUFS3, NDUFS4, NDUFS7, NDUFS8, NEDD4L, NEU1, NEXMIF, NF1, NFE2L2, NFIA, NFIX, NGF, NHP2, NHS, NIN, NIPBL, NKX2-5, NKX6-2, NLGN3, NLGN4X, NONO, NOP10, NPAP1, NPHP1

Column: pone.0208324.s001.xlsx-Sheet1-GENE_3
Genes (230): NR2F1, NRAS, NRXN1, NSD1, NSD2, NSDHL, NSMCE2, NSUN2, NT5C2, NTRK1, NTRK2, NUP62, NUS1, OCLN, OCRL, OFD1, OGT, OPA1, OPHN1, ORC1, ORC4, ORC6, OSGEP, OTC, OTUD6B, PACS1, PAFAH1B1, PAH, PAK3, PARN, PAX1, PAX2, PAX3, PAX6, PC, PCDH19, PCLO, PCNA, PCNT, PDE4D, PDGFB, PDGFRB, PDHA1, PDHX, PDP1, PDSS1, PET100, PEX1, PEX11B, PEX12, PEX16, PEX2, PEX5, PEX6, PEX7, PGAP2, PGAP3, PGK1, PGM3, PHC1, PHF6, PHF8, PHGDH, PIEZO2, PIGA, PIGL, PIGN, PIGO, PIGP, PIGT, PIGV, PIGW, PIGY, PIK3CA, PIK3R2, PLA2G6, PLAA, PLEKHG2, PLK4, PLP1, PLPBP, PMM2, PMPCA, PNKP, PNP, PNPLA6, PNPO, POC1A, POGZ, POLA1, POLG, POLH, POLR1A, POLR1C, POLR3B, POMGNT1, POMK, POMT1, POMT2, POP1, POR, PORCN, POU1F1, PPM1D, PPP1R15B, PPP2R1A, PPP3CA, PPT1, PQBP1, PRDM8, PRDX1, PRKAR1A, PRKD1, PRKDC, PRKRA, PRMT7, PRODH, PRPS1, PRSS12, PRUNE1, PSAT1, PSMB8, PSMD12, PSPH, PTCH1, PTCH2, PTCHD1, PTDSS1, PTEN, PTF1A, PTPN11, PTRH2, PTS, PUF60, PUS1, PUS3, PYCR1, PYCR2, QDPR, RAB18, RAB39B, RAB3GAP1, RAB3GAP2, RAC1, RAD21, RAD51, RAF1, RAI1, RANBP2, RARB, RARS1, RARS2, RBBP8, RBM28, RBM8A, RBMX, RBPJ, RECQL4, RELN, RFT1, RFWD3, RIT1, RLIM, RNASEH1, RNASEH2A, RNASEH2B, RNASEH2C, RNASET2, RNF113A, RNF125, RNF168, ROGDI, ROR2, RPE65, RPGRIP1L, RPL10, RPS19, RPS23, RPS6KA3, RRM2B, RSPRY1, RTEL1, RTN4IP1, RTTN, RUBCN, RUSC2, SACS, SALL1, SAMHD1, SASS6, SATB2, SBDS, SBF1, SC5D, SCN1A, SCN8A, SCN9A, SCO1, SCYL1, SDCCAG8, SDHA, SDHAF1, SDHD, SEC61A1, SEMA3E, SEPSECS, SERAC1, SETBP1, SETD2, SETD5, SF3B4, SFXN4, SGPL1, SGSH, SHANK3, SHH, SHOC2, SHROOM4, SIL1, SIN3A, SIX3, SIX6, SKI, SLC12A1, SLC12A5, SLC12A6, SLC13A5, SLC16A1, SLC16A2, SLC17A5

Column: pone.0208324.s001.xlsx-Sheet1-GENE_4
Genes (233): AFG2A, SLC1A2, SLC1A4, SLC25A1, SLC25A15, SLC25A19, SLC25A22, SLC25A24, SLC25A4, SLC2A1, SLC2A10, SLC30A9, SLC35A1, SLC35A2, SLC35A3, SLC35C1, SLC39A14, SLC39A8, SLC45A1, SLC46A1, SLC4A4, SLC5A5, SLC5A7, SLC6A1, SLC6A17, SLC6A8, SLC6A9, SLC9A6, SLX4, SMAD4, SMARCA2, SMARCA4, SMARCB1, SMARCE1, SMC1A, SMC3, SMG9, SMOC1, SMPD1, SMS, SNAP29, SNRPB, SNRPN, SOBP, SON, SOS1, SOX10, SOX11, SOX2, SOX5, SP110, SPAST, SPECC1L, SPG11, SPR, SPTAN1, SPTBN2, SQSTM1, SRD5A3, SSR4, ST3GAL5, STAC3, STAG1, STAMBP, STIL, STRA6, STRADA, STS, STT3A, STT3B, STUB1, STXBP1, SUCLA2, SUCLG1, SUFU, SUMF1, SURF1, SYNGAP1, SYNJ1, SYP, TAC3, TACO1, TAF1, TAF13, TAF2, TAF6, TANGO2, TAPT1, TAT, TBC1D20, TBC1D23, TBC1D24, TBCD, TBCE, TBL1XR1, TBX1, TCF4, TCN2, TCTN2, TCTN3, TDP2, TECPR2, TECR, TELO2, TERT, TFAP2A, TG, TGFBR2, THOC2, THOC6, TIMM50, TINF2, TKT, TMEM107, TMEM165, TMEM216, TMEM237, TMEM240, TMEM260, TMEM67, TMEM70, TMLHE, TMTC3, TNIK, TOE1, TP53RK, TP63, TPRKB, TRAIP, TRAPPC11, TRAPPC12, TRAPPC9, TREX1, TRIO, TRIP12, TRIP13, TRIT1, TRMT10A, TSC1, TSC2, TSEN15, TSEN2, TSEN54, TSFM, TSHB, TSHR, TSPAN7, TTC19, TTC8, TTI2, TUBA1A, TUBA8, TUBB, TUBB2B, TUBB3, TUBG1, TUBGCP4, TUBGCP6, TUFM, TUSC3, TWIST1, TWIST2, TWNK, TXN2, UBA5, UBE2A, UBE3A, UBE3B, UBR1, UBTF, UFM1, UNC80, UPB1, UPF3B, UQCRC2, UQCRQ, UROC1, USP27X, USP9X, VAPB, VARS1, VARS2, VIPAS39, VLDLR, VMA21, VPS11, VPS13B, VPS33B, VPS37A, VPS53, VRK1, VWA3B, WARS2, WASHC4, WDFY3, WDR19, WDR26, WDR45, WDR62, WDR73, WDR81, WFS1, WNT5A, WT1, WWOX, XK, XPA, XPNPEP3, XPR1, XRCC2, XRCC4, XYLT1, YAP1, YME1L1, YWHAG, YY1, YY1AP1, ZBTB16, ZBTB18, ZBTB20, ZBTB24, ZC3H14, ZEB2, ZFYVE26, ZIC1, ZIC2, ZMYND11, ZNF148, ZNF335, ZNF592, ZNF711, ZNHIT3, ZSWIM6
